Paper: PMC9990128
Gene lists read by software from the paper's tables and supplementary files (Rummagene). Names were converted to human gene symbols, whatever the organism studied; row order is not kept.

Column: pr2c00557_si_002.xlsx-Supplementary_Table_1-Unnamed_2
Caption: pr2c00557_si_002.xlsx
Genes (411): ACTG1, ADAR, ADNP, ADNP2, AFF4, ANXA5, APTX, ARL1, ATF3, ATF4, ATF7IP, ATRX, BANP, BARD1, BAZ1A, BAZ1B, BAZ2B, BCL7A, BCOR, BEND3, BEND4, BICRA, BLM, BMI1, BMS1, BNC2, BPTF, BRCA1, BRD1, BRD3, BRD4, BRD8, BRD9, BRPF1, BRPF3, BRWD1, CASZ1, CBX1, CBX3, CBX4, CBX5, CCAR1, CCNL1, CCNT1, CCNT2, CDC23, CDC5L, CDC73, CDCA2, CDK12, CEBPZ, CENPC, CENPI, CENPV, CHAF1B, CHD1, CHD4, CHD8, CHD9, CIZ1, CPSF1, CTCF, CUX1, CWC27, DCUN1D4, DDB1, DDX17, DDX21, DDX41, DDX46, DDX5, DDX50, DDX59, DHX15, DHX8, DHX9, DIDO1, DKC1, DMAP1, DNMT1, DPF1, DPY30, DSN1, DUS3L, EBF3, EBNA1BP2, EHMT1, ELK4, ELOC, EP300, EP400, EPC2, ESRRA, ESRRB, ETV3, EZH2, FANCI, FBRS, FKBP4, FNBP4, FOS, FOSL2, FOXK2, FOXM1, FSBP, FYCO1, GFI1, GLYR1, GNE, GNL3, GON4L, GTF2I, GTPBP4, GZF1, H2AC25, H2AX, HDAC1, HDAC2, HMGB1, HMGN2, HMGN5, HMGXB3, HNRNPC, HNRNPD, HNRNPK, HNRNPM, HNRNPU, HOMEZ, HPRT1, HSF2, IKZF5, ILF2, ILF3, ING3, INO80, INTS11, INTS12, INTS7, INTS9, JUN, JUNB, KAT6A, KAT6B, KAT7, KCTD1, KDM1A, KDM2A, KDM2B, KDM5B, KIF23, KLF3, KMT2A, KRR1, LARP1, LARP7, LCOR, LCORL, LEO1, LIN37, LLPH, LMNA, LMNB1, LMNB2, LSM4, MAF, MAFA, MAFB, MATR3, MBD1, MCM3, MCM7, MDC1, MEAF6, MECOM, MED17, MED7, MLLT1, MLLT3, MORC2, MORC3, MORC4, MPHOSPH10, MSH3, MSH6, MSL1, MSL2, MTA1, MTA2, MTF2, MYEF2, MYO1B, MYSM1, NAB1, NAB2, NACC1, NAF1, NBN, NCOR1, NEK7, NELFE, NFAT5, NFIL3, NFRKB, NHP2, NIPBL, NKAP, NKRF, NKTR, NME2, NOL11, NOL9, NOLC1, NONO, NOP14, NOP2, NOP56, NOP58, NPAT, NPM1, NR2C2, NRIP1, NSD3, NSL1, NSMCE3, NUMA1, ORC2, PAF1, PARP1, PBRM1, PCF11, PCGF1, PCGF6, PCNA, PDCD11, PDIA3, PDS5B, PFDN6, PGAM1, PGBD1, PHC3, PHF12, PHF13, PHF14, PHIP, PIAS1, PIAS2, PIAS4, PML, POGZ, POLDIP3, POLR1G, POLR3D, POLR3E, POLR3F, PPIA, PPIL4, PRDM2, PRDX1, PROX1, PRPF3, PSMD3, PSMD7, PSMD8, PTBP1, PWP2, QSER1, RAD18, RAD21, RAI1, RB1, RBBP4, RBBP6, RBBP7, RBBP8, RBM10, RBM19, RBM25, RBM6, RBMX, RBMX2, RBP2, RCOR1, RCOR3, RLF, RPL14, RREB1, RRP12, RRS1, RSBN1, RSF1, RSL24D1, SAE1, SAFB, SAFB2, SALL1, SAP30, SARNP, SATB2, SCML2, SEM1, SENP8, SETX, SF3A1, SF3B1, SF3B2, SFPQ, SIN3A, SKIL, SLF1, SLTM, SMAD4, SMC1A, SMC3, SMC6, SNIP1, SP3, SPRTN, SRBD1, SRRM1, SRSF1, SSRP1, STAG2, STAT1, STIP1, SUDS3, SUGP2, SUMO1, SUMO2, SUMO3, SUMO4, SUPT5H, SYMPK, TADA3, TAF1, TAF2, TAF3, TASOR, TBL3, TCF20, TDG, THOC1, THOC2, THOC3, TMF1, TOE1, TOP1, TOP2A, TOP2B, TP53, TP73, TRIM24, TRIM28, TRIP10, TRPS1, TRRAP, TSHZ3, TSNAX, U2SURP, UBE2I, UBQLN2, UBR7, UIMC1, USF1, UTP18, UTP3, UTP4, UTP6, VPS50, WAPL, WDHD1, WDR3, WDR33, WDR36, WDR43, WDR5, WDR75, WIZ, XPC, XRCC1, XRCC5, XRCC6, YLPM1, ZBTB1, ZBTB2, ZBTB4, ZBTB5, ZBTB9, ZEB1, ZEB2, ZFHX4, ZFP1, ZFP62, ZFX, ZFYVE19, ZHX1, ZIC2, ZIC3, ZIC5, ZMIZ1, ZMYM1, ZMYM2, ZMYM3, ZMYM4, ZMYM6, ZNF12, ZNF22, ZNF24, ZNF35, ZNF48, ZNF92, ZZZ3
